Source: Rummagene, which extracts columns of genes from supplementary tables. Genes are given as human symbols even where the study used another organism, and not in the table's order.

Genes (1109): AAK1 AAMP ABCA1 ABCB10 ABCD1 ABCG4 ABHD10 ACBD4 ACP5 ACR ACRV1 ACTR3B ACTRT1 ACVR1B ACY1 ADAM22 ADAM32 ADAM9 ADAMTS1 ADAMTS12 ADAMTS4 ADAMTS6 ADAMTS7 ADCY4 ADGRB3 ADGRF1 ADIPOR2 ADM ADPGK ADRM1 AFG1L AFG2B AFG3L2 AGT AGTRAP AHSG AK5 AKAP5 AKAP8 AKT1 ALAS1 ALDH5A1 ALDOB ALDOC ALG9 ALMS1 AMH ANGPT4 ANKRD1 ANKRD11 ANKRD13D ANKRD22 ANKRD26 ANKRD33 ANXA3 ANXA6 AOAH AP2M1 APAF1 APBB1IP ARHGAP12 ARHGAP5 ARHGDIA ARHGEF15 ARHGEF28 ARHGEF3 ARID1B ARID4A ARL4D ARNT2 ARPP21 ARV1 ASB6 ATF1 ATG9A ATP6V0A1 ATP6V0B ATP6V0D1 ATP6V1B1 ATP6V1C1 AVEN B3GALNT1 B3GALT6 B3GNT3 B4GALT3 BAIAP2 BANP BAZ1B BBOX1 BBS10 BCAT1 BCL2L11 BCL2L13 BCOR BDP1 BEX1 BICRA BIK BIVM BLOC1S2 BMP10 BOLA1 BRF1 BRWD1 BTBD7 C1D C1QTNF9 C9 CABYR CACNA1B CACNB2 CACNB3 CALM2 CALM3 CAMSAP1 CAND1 CAPNS1 CARD11 CASP8AP2 CASQ2 CATSPER2 CATSPERT CBLN1 CBLN2 CCDC102A CCDC28A CCDC6 CCDC69 CCDC81 CCDC89 CCHCR1 CCL1 CCL22 CCL28 CCNC CCND3 CCNL2 CCR6 CCR8 CCS CD22 CD248 CD2AP CD300LG CD33 CD3D CD3E CD3G CD7 CD9 CDC34 CDC42BPG CDC42EP1 CDC5L CDCA7 CDH1 CDH11 CDH5 CDH9 CDK7 CDKL2 CDKN1B CDR2L CDX4 CDYL CEBPA CEBPG CELSR2 CEP164 CEP41 CEP68 CEP76 CEP95 CERS6 CFAP70 CFTR CHD4 CHD7 CHIC1 CHODL CHST10 CHST2 CHUK CIDEB CISH CIZ1 CLASRP CLCN6 CLCN7 CLEC14A CLK2 CLPP CLPTM1 CLTC CMA1 CNDP2 CNGA1 CNN2 CNOT12 CNOT4 CNOT8 COL10A1 COL5A3 COL6A1 COLGALT1 COMMD6 COMMD9 COMTD1 COQ8B CORO1B CORO2B COX7A2L CPNE7 CREBBP CRIP3 CRNKL1 CRP CRYGB CRYGD CSF2 CSNK1G1 CSRP2 CST6 CTDSP1 CTNND2 CTSL CTSW CTTNBP2 CUL7 CUTC CXADR CXCL14 CXCR4 CXCR6 CYB5R4 CYFIP2 CYP11A1 CYP20A1 CYP2U1 DAAM2 DACH2 DAZL DCHS1 DCLRE1C DCP2 DCTN2 DCUN1D3 DCXR DDAH2 DDR1 DDX17 DDX41 DDX52 DDX54 DDX56 DEFB1 DENND2A DENND2B DENND2C DGKQ DHX33 DIDO1 DISP2 DLL1 DNAJA1 DNAJB12 DNASE1L3 DPAGT1 DPP3 DPP7 DPPA2 DSG2 DSP DTYMK DUSP11 DUSP15 DYNLRB2 EBF1 ECEL1 ECSIT EDARADD EDEM2 EDN3 EEA1 EFEMP2 EFNA1 EFS EGFL7 EGLN2 EIF2AK1 ELF3 ELMO3 ELMOD2 ELN ELOA EMID1 EML5 EMP2 ENG EP300 EPAS1 EPHA7 EPOR EPS15 ERBB3 ERBB4 ERO1B ESD ESRRB EVI5 F2 FADD FAM107A FAM234A FAT3 FBLN2 FBLN5 FBXO11 FBXO17 FBXO39 FEM1A FEV FFAR2 FLT1 FLT3LG FMO2 FMR1 FMR1NB FOXB1 FOXB2 FOXF2 FPGS FSIP1 FSTL1 FSTL5 FTSJ1 FUCA2 FUT7 GAB3 GABBR1 GABRA4 GABRB3 GABRE GADD45G GALNT10 GALNT16 GALNT18 GALNT4 GALR1 GALT GAPDHS GAS2 GATA3 GATAD1 GBGT1 GC GEMIN4 GET3 GFPT2 GFRA3 GFRA4 GGA3 GIPC2 GIT1 GJA4 GJA5 GJA8 GLO1 GLP1R GLRB GLRX5 GMDS GNA12 GORASP2 GOSR2 GOT1L1 GPC2 GPR153 GPR162 GPR174 GPR37 GPR61 GPRC5B GPS2 GPX3 GRB10 GREB1 GRIA1 GRIN2D GRM5 GRP GRPEL2 GRPR GRSF1 GSC GSTP1 GTF2H1 GZMB HAPLN1 HAPLN4 HAS1 HCRT HDLBP HECW1 HEMK1 HGD HGFAC HIF3A HIPK2 HIPK3 HIRIP3 HK2 HOOK3 HOXA11 HOXB6 HOXD12 HS2ST1 HS3ST3B1 HS6ST2 HSF2 HSPG2 HTRA3 IBSP IBTK ID2 IFIT3 IFNAR1 IFNLR1 IFRD2 IFT54 IFT57 IGF2BP1 IGFBP2 IGSF10 IL13 IL13RA2 IL17B IL17RE IL18R1 IL23A IL2RB IMP4 INTS10 INTS3 IQCH IRX3 ISOC1 ITGA1 ITGA5 ITGAE ITGAM ITGB3 ITIH3 ITPK1 JAKMIP2 JARID2 JCHAIN JDP2 JPT1 KATNA1 KCNC4 KCND1 KCNE4 KCNIP1 KCNIP3 KCNJ3 KCNK1 KCNN3 KCNV1 KCTD10 KCTD14 KERA KHK KIF5B KISS1R KL KLF12 KLHDC8B KLHL13 KPNA1 KPNA6 KRTCAP3 LAMA1 LAMP1 LANCL3 LAT LAYN LCK LCN6 LDHAL6B LEMD3 LHX6 LIF LIMA1 LIME1 LIPG LMAN2 LMNA LMO7 LMTK2 LOXL1 LRFN5 LRG1 LRP2 LRRC17 LRRC19 LRRC4 LRRC41 LRRC45 LRRC49 LRRC52 LRRC8C LRRC8D LRRTM3 LRSAM1 LRTM1 LSAMP LSG1 LSM6 LSM7 LUC7L2 LUZP1 LY6H MACF1 MAD1L1 MADCAM1 MAF MAF1 MAG MAGEA4 MAGEA6 MAL MALT1 MAML2 MAN2B1 MAN2B2 MANEA MAP2K2 MAP3K4 MAPK11 MAPKAPK2 MAPKAPK3 MARVELD3 MAS1 MATN3 MBD3L1 MCC MCF2L MDC1 MDK MED12L MFAP3 MFAP5 MGAT3 MIPEP MLLT10 MMD2 MMP14 MMP16 MMP24 MMP7 MOB1B MOCS1 MON1A MORC4 MOSPD3 MPP1 MRAS MRGPRE MRGPRF MRPL2 MRPL34 MRPL36 MRPL4 MRPL49 MRPS9 MS4A2 MS4A3 MSH4 MSMB MSS51 MTHFSD MTMR4 MTRF1L MVK MXRA8 MYEF2 MYH10 MYOG NADK NAGLU NAGPA NAPG NBN NCAM1 NCDN NCLN NCOA2 NCOA7 NDRG1 NDST1 NDST2 NDUFA7 NDUFS8 NEBL NECAP2 NEK5 NELFCD NETO1 NEU1 NEUROG2 NFKBIL1 NFRKB NFS1 NFX1 NFYB NGLY1 NHERF2 NHSL1 NIN NIPSNAP1 NIPSNAP3A NISCH NKG7 NLGN1 NME2 NME8 NOL6 NOMO1 NOSIP NPY5R NRBP1 NRBP2 NRGN NRP1 NSRP1 NTRK2 NUAK1 NUCB1 NUDCD1 NUDT11 NUP133 NUP210L NUP42 OIT3 OLFM2 OLFML2B OLFML3 OPN1SW OPRK1 ORC4 OSBPL7 OSBPL8 OSR1 OXSR1 P2RY13 P2RY4 PABPN1 PAK2 PAK3 PALM2AKAP2 PAN3 PANK2 PAPPA PAPSS1 PAQR6 PARP8 PARVB PCDHB12 PCDHB15 PCDHB3 PCDHB4 PCDHB5 PCF11 PCGF3 PCMT1 PCP4 PCSK5 PCSK6 PCYT2 PDCD1 PDCD1LG2 PDCD7 PDE4D PDE6C PDGFRA PEBP1 PEX11B PEX14 PEX5 PFKL PGR PHB1 PHTF2 PIGZ PIK3CB PIK3CG PILRA PIN1 PIP5K1B PIP5K1C PISD PKIB PKN1 PLA1A PLA2G4D PLA2G4E PLA2G6 PLAC8L1 PLCB2 PLCH2 PLD3 PLEKHA7 PLEKHG5 PLEKHG6 PLLP PLOD3 PLXNA3 PMF1 PML PMM2 PNMA5 PNN POFUT2 POLB POLDIP3 POLE4 POLI POLR1H POLR3D POMGNT1 POMT1 POU2F2 PPA1 PPARD PPIE PPM1E PPP1R1C PPP1R3F PPP2R2C PPP5C PRDM2 PRDM8 PRF1 PRKAA1 PRKDC PROM2 PRP4K PRPF38B PRRT3 PRTG PSEN2 PSMB5 PSMB6 PSMB9 PSMC3IP PTAFR PTGER4 PTOV1 PTPA PTPMT1 PTPN13 PTPN14 PTPN20 PTPRB PTPRT PTPRZ1 PTRH2 PTX3 PUS7L PXDN PXYLP1 PYM1 PYY RAB11FIP5 RAB23 RAB30 RAB36 RAB39B RABGAP1L RABGGTA RAD50 RAD51C RAMP2 RAP1A RAP1GDS1 RAPGEF4 RASA2 RASD1 RASEF RBM10 RBM14 RBM8A RBMY1A1 RBP7 RCSD1 RCVRN RDH10 REL RENBP RETNLB RFNG RFX5 RGS11 RGS13 RGS5 RHBDL2 RHBDL3 RHOJ RHOU RIC3 RIPK2 RIPK4 RNASE1 RNF11 RNF122 RNF139 RNF183 RPA3 RPAP1 RPIA RPL12 RPL14 RPL22 RPL32 RPN2 RPS15A RPUSD1 RSPO4 RTBDN RUSC2 S100G S100PBP SAA4 SAFB2 SAP130 SARAF SCAMP2 SCAMP3 SCAMP5 SCARB1 SCARF1 SCEL SCFD2 SCGB3A2 SCIN SCTR SCUBE2 SCYL2 SDCBP SDK1 SEC14L1 SEC24B SELE SELENON SELENOW SEMA3D SERINC3 SERPINA6 SERPINC1 SERTAD4 SETD2 SETD5 SETMAR SFMBT2 SFSWAP SGTA SH3GL1 SH3RF2 SHC1 SHC4 SIL1 SIRT2 SKAP1 SLC10A4 SLC12A7 SLC12A9 SLC13A2 SLC16A11 SLC16A14 SLC16A9 SLC18A2 SLC18A3 SLC19A1 SLC1A1 SLC1A6 SLC22A14 SLC23A2 SLC25A18 SLC25A25 SLC25A30 SLC26A11 SLC27A3 SLC27A4 SLC29A2 SLC2A10 SLC35A4 SLC35C1 SLC44A2 SLC45A1 SLC4A10 SLC4A8 SLC67A1 SLC6A15 SLC6A17 SLC6A3 SLC8A1 SLC9A3 SLITRK3 SLK SMC3 SMPD1 SMYD4 SNAI1 SNRPD1 SNX16 SNX17 SNX9 SORBS3 SOX11 SOX18 SP8 SPAG16 SPATA4 SPATA6 SPIB SPIC SPINT2 SPOCK2 SPON2 SPSB1 SPZ1 SSH2 SSH3 SSTR4 SSX2IP ST18 ST6GALNAC4 ST6GALNAC6 ST8SIA1 ST8SIA2 STAG3 STARD10 STAT3 STIMATE STN1 STOM STRBP STRN4 STX16 SUGP2 SUGT1 SULT1C2 SURF2 SV2C SYT12 SYT4 TACR1 TAF4B TAF5L TAGAP TAP1 TAP2 TAS1R3 TBC1D13 TBC1D4 TBC1D8 TBXAS1 TCF7L2 TCN2 TEC TEK TEKT2 TFIP11 TFPT TFRC TGFB1 TGFB1I1 TGFB3 TGFBR1 TGFBRAP1 THBD THBS3 TIE1 TIGD3 TIMM9 TJP1 TKTL1 TKTL2 TLE4 TLN1 TLR9 TM4SF20 TM9SF4 TMCC3 TMEM119 TMEM147 TMEM17 TMEM18 TMEM237 TMSB10 TNF TNFAIP8 TNFRSF11A TNFRSF11B TNFRSF19 TNIK TNIP1 TNNC1 TNRC6C TNS1 TPBG TPH1 TPH2 TPK1 TPM4 TPST2 TRAF1 TRAK2 TRAT1 TRIM14 TRIM35 TRIM39 TRIM75 TRIOBP TRMU TRPC4AP TRPC6 TRPV4 TSGA13 TSPAN12 TSPAN32 TSPAN8 TSPYL2 TTC19 TTC9 TTC9C TTLL10 TTLL12 TUBB2B TUFM TXK TXNL4A UBE2J2 UBE2V2 UNC13D UNC93B1 UPB1 UPF1 UPF2 UPF3B USP18 USP31 USP37 USP8 VAC14 VAMP3 VAV2 VCAM1 VIPR2 VKORC1L1 VPS11 VPS18 VPS33A VPS37B VSIG4 WASF2 WASHC3 WBP4 WDR36 WDR62 WDR73 WDR82 WFIKKN2 WIZ WNT2 WNT3 WNT7A WSB2 XCL1 XRN2 XYLT2 YBX1 YBX3 YIF1A YKT6 YLPM1 YPEL1 YPEL2 YTHDC2 ZBTB44 ZBTB48 ZBTB5 ZBTB7B ZBTB9 ZCCHC2 ZCCHC7 ZDHHC14 ZDHHC3 ZDHHC7 ZFP90 ZFPL1 ZFYVE9 ZMAT4 ZMPSTE24 ZNG1A ZSCAN2 ZSWIM1 ZSWIM6
Column: oncotarget-07-75712-s003.xlsx-Suppl_Table_2-NAME
Caption: showed the upregulation of 742 and the downregulation of 598 transcripts (Figure 9A and **Supplementary Table S2**)

Genes (972): AARSD1 ABCD1 ABCE1 ABHD12 ABHD16A ABHD5 ABLIM1 ABTB3 ACE ACOT11 ACTL6A ACTR3 ACVR1B ADAMTS12 ADAMTSL5 ADARB1 ADARB2 ADCY6 ADGRL4 ADPGK ADRB3 AFG3L2 AGPS AGT AHDC1 AHSA1 AKAP11 AKT1 ALAS1 ALDH1L2 ALDOA ALG12 ALG8 ALG9 AMN AMOTL1 AMPD1 ANGPT4 ANGPTL3 ANKIB1 ANKRD10 ANKRD13D ANKRD40 ANXA6 AP1S2 APBA1 APH1A API5 APOE AQR ARF4 ARFGAP1 ARFRP1 ARHGEF16 ARHGEF18 ARL3 ARPC1A ARRB1 AS3MT ASAH2 ASCC2 ASNS ASPM ATF6 ATOH1 ATP10D ATP12A ATP1B3 ATP6AP2 ATP6V0A1 ATP6V0B ATP6V0D1 ATP6V1A ATP6V1C2 ATXN7 AURKB AVEN AVIL B3GALT6 BAHD1 BAZ2A BAZ2B BCCIP BCL9 BCL9L BIVM BLM BLMH BLOC1S2 BNIP3 BOLA1 BPNT1 BRD3 BRPF1 BTG2 BTRC BUB1 BUB1B BZW1 BZW2 CABIN1 CABYR CALM2 CALM3 CAMK4 CAMSAP1 CAPN5 CARD11 CBARP CCK CCL22 CCL3 CCL8 CCN2 CCNA2 CCNB2 CCNK CCNL2 CCR3 CCR6 CCR7 CD247 CD3D CD3E CD52 CD7 CD9 CD96 CDC42BPG CDCA5 CDCA8 CDH1 CDK10 CDKL2 CDKN2A CDR2L CENPA CENPE CENPI CEP41 CEP55 CEP68 CEP95 CHCHD4 CHD7 CHEK2 CHML CHODL CHST2 CHURC1 CIAO3 CISH CIT CIZ1 CKAP2 CKAP2L CKS1B CKS2 CLASRP CLCN7 CLK2 CLMN CLN8 CLSTN1 CMAS CNN2 CNOT9 CNTN6 CNTROB COASY COG2 COL27A1 COMP COPB1 COPB2 COPS6 COPZ1 CORO1C CORO2B CORO6 COX17 COXFA4 CPEB2 CPEB4 CPOX CPXM2 CPZ CRACR2B CREB3L1 CREBL2 CREG2 CRK CRTAM CRTC1 CSE1L CSNK1G1 CTDNEP1 CTDSP1 CTSL CTTNBP2 CTXN1 CUL2 CX3CL1 CXADR CXCL12 CXCR6 CYB5R4 CYP2U1 DAAM2 DAB2IP DACH2 DACT2 DBF4 DBNL DCP2 DCTD DDHD1 DDOST DDR1 DDT DDX10 DDX17 DDX20 DDX24 DDX28 DDX41 DEFB1 DEGS1 DENND2B DEPDC1B DGCR6 DGKZ DHRS1 DHX33 DHX34 DIP2C DIXDC1 DKK3 DLK1 DLX5 DMPK DNAJB9 DNAJC13 DNAJC15 DNMT3A DOLPP1 DONSON DPEP3 DPP3 DPP7 DSC1 DTX2 DUSP15 DVL1 DYNLRB2 E2F1 EBP ECHDC2 ECI1 EDEM2 EEA1 EGLN3 EGR2 EIF2S1 EIF5 EIPR1 ELAVL2 ELF3 ELL2 ELMO2 ELMO3 ELOA ELOVL3 EME1 ENG ENPP4 EPHB4 EPN2 EPN3 ERBB3 ERBB4 ERCC6L ERCC8 ERP29 ESD EVI5 EWSR1 EXO1 EXOC4 EXOSC10 F2RL2 FABP7 FAM120C FANCD2 FANCG FANK1 FBXO24 FBXO32 FBXO39 FCGR2B FEM1A FFAR2 FFAR4 FGF11 FGF16 FGF18 FKBP5 FLT1 FLT3 FLT3LG FLT4 FMNL1 FN3K FOXK1 FRAT2 FRMD6 FRYL FSIP1 FTSJ1 FUBP1 FXYD4 FXYD6 GABBR1 GABRA4 GABRB3 GABRE GALM GALNT12 GALNT4 GALT GAPDHS GAS2 GATA3 GDAP2 GEMIN4 GFM1 GFRA3 GGA3 GIT1 GLDC GLO1 GLT8D2 GMPS GNA11 GNA15 GNG3 GNPNAT1 GORASP2 GOSR2 GOT1L1 GPC2 GPD1 GPKOW GPR160 GPR174 GPR4 GPR68 GPS1 GPX6 GRAMD2B GRAP2 GRB14 GRB7 GRIK2 GRIK5 GRIN2A GRIN2D GRIP1 GRP GRPR GSTO1 GUCY1A2 GYS1 H1-2 HARS2 HAS1 HEMK1 HERC4 HERPUD2 HGFAC HIF1A HIPK3 HK3 HMGCS2 HOXB4 HS2ST1 HSD17B7 HSDL2 HSPA2 HSPD1 HTATIP2 HTR5A HYAL4 IARS1 IBTK ICA1 IDI1 IFNGR2 IFNLR1 IGSF6 IL10 IL17RE IL38 IMMT IMP4 INPP1 INTS10 INTS3 IRAK4 IRF8 ITGA5 ITGA6 ITGAE ITK JAM3 JCHAIN JDP2 JOSD1 JPT1 KATNA1 KCNA2 KCNIP3 KCNK1 KERA KIF11 KIF18A KIF22 KIF2C KIF5C KIRREL3 KLF12 KLF2 KLHDC8B KLRG1 KPNA1 KRTCAP3 KTN1 L3MBTL2 LAG3 LAMB2 LAMC3 LAMP1 LAT LAYN LCMT2 LEMD3 LETM1 LGALS3 LHCGR LIME1 LIMK1 LIMS1 LMAN2 LMOD3 LNX2 LPIN1 LRFN3 LRRC49 LRRC8D LRRN3 LRRTM2 LRRTM3 LSM4 LSS LTA4H LTV1 LUC7L2 LY75 LYPD2 LYPD3 LYZL4 MACF1 MAD1L1 MAD2L1 MAFB MALL MAML2 MAN1B1 MAP3K2 MAP3K4 MAP3K9 MAP4K2 MAPK6 MAPKBP1 MARCO MAS1 MASTL MATK MBD1 MCC MCF2L MCM3AP MCM4 MCOLN3 MDK MED12L MELK MESP1 METAP1 MFAP3 MFN2 MGAT1 MGAT2 MIX23 MLF1 MLLT10 MLX MMP16 MMP19 MMP8 MOCS1 MORF4L2 MOSPD3 MPO MRGPRE MRGPRF MRO MRPL11 MRPL20 MRPL39 MRPL4 MRPL50 MRPS14 MSRB1 MSS51 MTM1 MTMR4 MTREX MTUS1 MUC2 MYH9 MYL9 MYO5A MYO9A NABP2 NAGA NARS1 NCAM2 NDC1 NDRG1 NDST1 NDUFA7 NDUFB10 NFE2 NFE2L1 NFKB2 NFXL1 NGFR NHERF2 NIFK NIP7 NKG7 NMD3 NME2 NME3 NMU NOC4L NOLC1 NOMO1 NPY2R NRBP1 NRL NSD3 NSF NSMF NSUN6 NT5C NTRK2 NUAK1 NUP214 NXPH1 ODF1 OGFOD1 OLAH OOSP1 OPN1SW OPN3 ORC1 OSBPL11 OSBPL6 OSR2 OSTM1 P2RX7 PABPC5 PAK1 PAK3 PALLD PAPPA PARP8 PCDH20 PCID2 PCSK6 PDGFB PDHX PDXP PDZRN4 PER3 PES1 PFKM PGLYRP1 PGM2L1 PHB1 PHF21B PHF7 PHTF2 PI4K2A PIGN PIGO PIGS PIP4P2 PKDREJ PKIB PKP1 PLA2G4E PLA2G4F PLA2G5 PLAA PLCB2 PLD3 PLEKHA2 PLEKHB1 PLEKHG5 PLK1 PLK4 PLPP1 PLRG1 PMM2 PNN PNRC1 POLB POLR1E POLR2F POLR3G POU6F1 PPA1 PPARGC1B PPAT PPCS PPM1J PPP1R14B PPP2R2A PPP2R2C PPP4R1 PPP5C PRC1 PRDM2 PRDM5 PRDM8 PRF1 PRMT3 PRP4K PRPF31 PRPF4 PRPF40B PRPSAP1 PRSS22 PRUNE1 PSAT1 PSMA5 PSMB6 PSMB9 PSMD12 PSMD2 PSMD6 PTDSS1 PTP4A1 PTPMT1 PTPN14 PTPN3 PTPN5 PTPRG PTPRZ1 PUS7L PWP1 PXK PYY QPCTL RAB17 RAB1B RAB21 RAB40B RAD52 RALA RAP1GDS1 RAPGEF5 RASA2 RASD2 RBBP9 RBM14 RBMS2 RBP7 RBSN RCC1 RCL1 RCVRN RDH13 RDH5 REEP5 REL RELB REST RETSAT RGS4 RGS5 RGS6 RGS9BP RHBDL3 RNF187 RNPEP ROR1 RORC RPL13 RPL14 RPN2 RSL1D1 RSPH14 RSPRY1 RTL5 RUNX2 SAFB2 SASH1 SCAMP2 SCEL SCGB3A2 SCRN1 SCUBE2 SDCBP SDK2 SEC14L1 SEC24B SEC61A1 SELENOP SERPINA10 SERPINI2 SERTAD4 SETBP1 SFXN1 SGO1 SGPP2 SH3GL1 SHARPIN SHCBP1 SHMT2 SIGIRR SIL1 SIRT4 SLAMF6 SLC10A6 SLC12A5 SLC14A1 SLC16A13 SLC16A4 SLC16A6 SLC1A1 SLC22A2 SLC22A5 SLC23A3 SLC25A30 SLC27A1 SLC27A4 SLC29A3 SLC30A10 SLC30A7 SLC35B4 SLC35C1 SLC35F2 SLC36A1 SLC37A1 SLC37A2 SLC38A1 SLC44A2 SLC45A3 SLC5A11 SLITRK6 SLK SMU1 SNAP29 SNAPC3 SNRPB2 SNX16 SNX17 SNX27 SORBS3 SOX2 SPATA13 SPATA17 SPCS3 SPDL1 SPIB SPINT2 SPOCK2 SPRR1B SPRY2 SPTLC1 SQLE SSR4 ST6GALNAC6 ST8SIA1 STAC2 STAG3 STAM2 STARD3NL STARD4 STK11IP STK32C STN1 STX12 SUCLG2 SUGP2 SULF2 SUPT3H SURF2 SYNE2 SYNPO SYT10 TACC3 TAF3 TAF4B TAF5L TAL1 TBC1D10C TBC1D13 TBL3 TBX4 TCEA3 TCEAL8 TCEAL9 TCF7 TECTB TEKT2 TEX9 TFG TGFBRAP1 THAP6 TIE1 TIMM17B TIMP4 TK1 TLCD4 TLE1 TLNRD1 TLR8 TM7SF2 TMCC1 TMCC2 TMED1 TMEM119 TMEM147 TMEM18 TMEM37 TMEM41B TMEM86A TMEM9 TMEM9B TNFAIP1 TNFRSF11B TNFRSF17 TNIK TNIP1 TNS1 TNS3 TOM1L2 TOMM40L TOX TPBG TPD52 TPP1 TPST2 TRAF1 TRAF6 TRAK1 TRAP1 TRAPPC3 TRAPPC4 TRAT1 TRIM39 TRIM68 TRIP13 TROAP TRPC4AP TRPM6 TRPS1 TRPV4 TRRAP TRUB1 TSC22D4 TSPAN32 TSPAN33 TSPAN8 TSPOAP1 TTC19 TTL TTLL10 TTLL12 TTPA TUBB2A TUFM TXN2 TXNDC12 TYW2 UBE2B UBE2J1 UBE3C UBE4A UFC1 UMODL1 UMPS UNC13C UNC13D UNC45B UNC5A UNG UNKL UPB1 UPF3B USP50 USP53 USP9Y UTP15 UTP4 UTY VAC14 VAMP1 VAMP3 VAV3 VEGFD VIPR2 VPS26B VPS26C VPS4A WARS1 WDR41 WDR6 WDR70 WDR73 WDR74 WDR75 WFDC12 WNT2 WNT3 WWTR1 XCL1 XCR1 XPO1 XPO6 XRCC5 XRN2 YARS2 YIPF3 YJU2 YPEL1 YPEL2 ZBED3 ZBTB34 ZBTB44 ZBTB7A ZBTB7B ZC3H11A ZCCHC10 ZCCHC7 ZDHHC23 ZDHHC3 ZDHHC7 ZFP3 ZFP36L1 ZFP64 ZFYVE27 ZMAT2 ZMAT4 ZMPSTE24 ZNRF1 ZW10
Column: oncotarget-07-75712-s002.xlsx-RbE2F4_vs_Rb_t_test_2-NAME
Caption: revealed 523 transcripts upregulated and 628 transcripts downregulated in Rbf/f; K14creERTM;E2F4−/− (Figure 7A and **Supplementary Table S1**)

Paper: PMC5342772
